Gene lists read by software from the paper's tables and supplementary files (Rummagene). Names were converted to human gene symbols, whatever the organism studied; row order is not kept.

Genes (89): AOC2, APOD, ARR3, BEST1, CCNB1, CENPF, CLU, COL1A1, COL1A2, COL3A1, COL8A1, COL9A1, CPAMD8, DCN, DCT, DCX, DKK3, ENPP2, GADD45G, GAP43, GJA1, GNAT1, GNB3, GNGT2, GOLIM4, GPC3, GPX3, GRIA2, GUCA1A, H4C3, HES1, HMGB2, HOXB5, HSD17B2, IFITM3, IGFBP5, IMPG2, LGALS1, LHX4, LMOD1, MEIS2, MGP, MKI67, NEFL, NEFM, NEUROD4, NRL, NUSAP1, OLFM1, ONECUT2, OTX2, PAMR1, PCBP4, PCDH9, PDE6H, PI15, PKP4, PMEL, POSTN, RCVRN, RELN, RIMS2, RNASE1, ROM1, RP1, SEPTIN4, SERPINF1, SFRP1, SFRP2, SKAP2, SMC4, SPARCL1, SPP1, STMN2, SYT4, TF, TFPI2, TGFBI, TIMP1, TIMP3, TOP2A, TPX2, TSC22D1, TYRP1, UBE2C, VIM, VSX1, WIF1, WNT2B
Column: STEM-37-593-s006.xlsx-Table_S1-Table_S1
Caption: Table S1 List of top ten markers used for cluster identification shown in Figure 1  Click here for additional data file

Paper: PMC6519347
